Paper: PMC8086312 (part 1 of 2)
Source: Rummagene, which extracts columns of genes from supplementary tables. Genes are given as human symbols even where the study used another organism, and not in the table's order.

Column: 13073_2021_888_MOESM2_ESM.xlsx-General_tumor_types-Unnamed_1
Caption: set of genes and gene-pair parameters (n and m), we used a grid-search cross-validation [**2**]  Additional file 2: Table S2. Gene-pairs selected for final training of CCN general, subtype classifiers and single-cell classifier
Genes (40): ADIPOQ AFF3 AGR3 ARSG CILP CLSTN2 EFHD1 ESR1 EVL F2RL2 FSIP1 GALNT6 GATA3 GJC3 GRPR IRX5 LMX1B LRRC15 MATN3 MYB N4BP3 NAT1 PIP PLEKHF2 PRKAR2B PRLR RERG RTN4RL1 SERTAD4 SIDT1 SLC16A6 ST8SIA6 SUSD3 SYCP2 TBC1D9 TDRD5 TFAP2A TFAP2B TRPS1 ZG16B

Column: 13073_2021_888_MOESM2_ESM.xlsx-General_tumor_types-Unnamed_2
Genes (48): AMN ANKS6 ATP11A BIN1 CAPN5 CDK10 CKB E2F4 EFHD2 EGFR EPHA2 EPN1 ESRRA ETS2 FAM135A FKBP8 FOXQ1 FZD5 GDA GSTP1 HKDC1 ID1 IPO5 ITM2C LDHB MAOA MCTP2 MIB2 NDUFV1 ODC1 PFKP PITPNM1 PM20D2 PPARA PPP1CB PRKCA PSAT1 PVR RILP RNF145 RPS6KA3 SEL1L3 STARD4 STXBP6 TNFRSF21 UBE2E3 UPP1 ZNF503

Column: 13073_2021_888_MOESM2_ESM.xlsx-General_tumor_types-Unnamed_3
Genes (34): ARC C2orf80 CNR1 CRB2 CYTL1 DBX2 DENND2A DPYSL5 DYNLT5 EMILIN3 EPCIP GAP43 GFAP GRIK1 IGSF11 IL13RA2 KLHDC8A LCTL MEOX2 MT3 NDP NHLH1 NR2E1 PIRT PLA2G5 POU3F2 PSRC1 RNASE2 RNASE3 S100B SLC35F1 SPRED3 TCEAL7 ZDHHC15

Column: 13073_2021_888_MOESM2_ESM.xlsx-General_tumor_types-Unnamed_4
Genes (44): AHNAK ANXA11 ARFGAP1 ARHGEF16 ARHGEF5 ATP8A2 BAIAP2L1 BMS1 CD2AP DSP EIF3F FLNB FOXP1 FOXP4 FRK GLG1 HOOK1 ITPR3 JUP KIAA1217 KIAA1671 KPNB1 KRT19 LARP4B LDB3 LLGL2 LSR MECP2 MYO1D NET1 NT5DC1 RPTOR RRBP1 SACK1H SCAI SGSM1 SLK SPINT2 SVIL TCF20 TES TNK1 UPF2 ZNF397

Column: 13073_2021_888_MOESM2_ESM.xlsx-General_tumor_types-Unnamed_5
Genes (36): ATP6V1B1 C1D CLDN16 CLIC5 CTU1 CTXN1 DOK5 DOK7 FCHO1 H3-3A HOXC4 IER5L KCNK15 KLHL14 KLK5 KLK6 KLK7 KLK8 LYPD1 MEIS1 NPR1 PARS2 PHOX2A PNOC RBM38 RPL17 RSPO1 SAMD10 SOX12 TRAPPC5 WNT10A WT1 ZNF467 ZNF503 ZNF628 ZNF771

Column: 13073_2021_888_MOESM2_ESM.xlsx-General_tumor_types-Unnamed_6
Genes (46): ABR ACLY ACOX3 AEN ARL15 CAMK2D CD44 CDKN1A CIRBP CLCN3 DHRS7 DNAJB2 DNAJC3 DST ELL2 FBXO31 GRK5 HARS2 HIP1R HMOX2 HNRNPM IFFO2 IGF2R IL4R KIAA0513 KIF13B LAMB1 MAOA MAPK11 NAP1L4 NBR1 NFE2L1 ORMDL3 PLS3 PMM1 PPM1F PPP1R3B PSMC5 RETSAT SLC39A7 SPAG9 SUN2 TAX1BP1 TMEM181 USP47 UTP6

Column: 13073_2021_888_MOESM2_ESM.xlsx-General_tumor_types-Unnamed_7
Genes (40): BMP5 BTBD9 C4BPA CASS4 CCNJL CDKL2 CXCL17 HMGB3 ICAM1 KCNQ3 LAMP3 LGSN LPCAT1 LRRN4 MBIP MUC21 NAPSA NINJ2 NUP210L PIP5KL1 PON3 ROS1 SCGB3A1 SCGB3A2 SCN7A SCTR SDR16C5 SFTA2 SFTPA1 SFTPB SFTPD SLC46A2 TBX4 TBX5 TMEM125 TMEM92 TREM1 USP44 WFDC10B XKRX

Column: 13073_2021_888_MOESM2_ESM.xlsx-General_tumor_types-Unnamed_8
Genes (44): ALDH4A1 AP2M1 BMP7 BOC CELSR2 CITED4 CRYAB ECSIT EFNB1 FAM171A1 FJX1 FKBP4 HOXD8 HR ITGA6 ITPK1 JAG1 LARP6 LDLRAD3 MEPCE NCS1 NHERF1 OAF PEBP1 PHGDH PLCD3 PLEKHH1 PPP2R1A PPT2 PRRT1 PTMS RBM10 SF3A2 SLC16A1 SLC6A8 SMO SOX9 SYNGR1 TIMM44 TLN2 TNPO2 TRAF3IP2 WIZ ZNF703

Column: 13073_2021_888_MOESM2_ESM.xlsx-General_tumor_types-Unnamed_9
Genes (36): ADAMTS19 AKAP19 ARMC3 ASRGL1 CCDC157 CCDC33 CMTM7 DACT2 DLX5 DLX6 ECEL1 ELP3 EMX2 EYA2 FAM171A2 FBXO16 FGF18 GDF5 HOXB6 HOXB8 JSRP1 KLHL14 LRRC46 MAP2K6 MECOM MSX1 ODAD1 RNF122 RNF183 S1PR2 SOX17 STX18 STXBP6 TEKT2 TEKT4 TSNAXIP1

Column: 13073_2021_888_MOESM2_ESM.xlsx-General_tumor_types-Unnamed_10
Genes (40): ABLIM3 ADCY9 AKT3 CACNA2D1 CALCOCO2 CEBPA CREBL2 DPYD FKBP5 GLUD1 GSPT2 JAK1 KLF6 LYPLAL1 MAF MCFD2 MYO5A NAMPT NEDD4 NR3C1 PLSCR4 PRNP PROS1 RAB14 RAB5C RNF13 RPL39 RPS6KA3 RTN4 SBDS SCRN3 SERINC3 SH3D19 SLCO2B1 TACC1 TAOK3 TBC1D2B TIPARP XYLT1 ZHX1

Column: 13073_2021_888_MOESM2_ESM.xlsx-General_tumor_types-Unnamed_11
Genes (35): AGXT2 ALPK2 ANGPT2 CDK18 CLEC18B COL23A1 CUBN DLL4 ENPEP ENPP3 ESM1 F8 FBXO17 FHL5 FLT1 GAL3ST1 GIMAP8 GPR4 HPCAL1 KRABD3 MTCP1 NOTCH4 NRIP2 PHKA2 POFUT4 SEMA5B SLC10A2 SLC15A4 SLC5A10 SLC5A12 SMPDL3A TLR3 TMEM72 TMEM91 ZNF395

Column: 13073_2021_888_MOESM2_ESM.xlsx-General_tumor_types-Unnamed_12
Genes (45): AP2B1 ARHGAP39 ARPC5L BBLN BDH1 BZW2 DHX30 DKC1 EIF4A2 EPN3 ESRP1 FASN FOXK2 FOXP4 GIPC1 GNL3 H1-0 HMGA1 HMGB3 KDM1A KIF22 LSM4 MIIP PGD PRPF19 PRPF8 PRRG2 PUF60 PYGO2 RANGAP1 RECQL4 RPUSD3 SAMD1 SCAP SEC13 SLC29A2 SMARCD2 SPCS1 STIP1 TKT TLCD1 TRAF4 UBP1 UBQLN4 ZNRF1

Column: 13073_2021_888_MOESM2_ESM.xlsx-General_tumor_types-Unnamed_13
Genes (34): ALOXE3 CNFN CRCT1 DSC1 DSG1 DSG3 FAM25A FGFBP1 FOXN1 GJB3 GSDMC HEPHL1 IPPK KLC3 KPRP KRT16 KRT75 KRTDAP LTB4R LTB4R2 MYH2 NRG1 PLA2G4E RNF222 SACK1B SACK1C SACK1G SDR9C7 SLURP1 SOX15 SPRR2D TGM1 THSD1 WFDC5

Column: 13073_2021_888_MOESM2_ESM.xlsx-General_tumor_types-Unnamed_14
Genes (48): ACP6 ADCY6 ATP6V0E2 C20orf96 CHDH CRBN CTPS2 CTSD DDAH1 DDAH2 FARP1 FHIT FN3K FNBP1L G6PC3 GET1 GOLM2 HEMK2 HNMT ICA1 LETMD1 MAN2A2 MGRN1 MGST1 MYEF2 NHLRC3 P4HTM PATZ1 PCMTD2 PLEKHA6 PNKD POLDIP2 PPP1R9A PTPN18 RAB17 RHOU SELENBP1 SERP1 SPATA6 STK36 STRADB SVIP TMED4 ZNF415 ZNF43 ZNF444 ZNF665 ZNF704

Column: 13073_2021_888_MOESM2_ESM.xlsx-General_tumor_types-Unnamed_15
Genes (42): ADCYAP1R1 APC2 ARPP21 ASTN1 ATP6V1G2 CADM2 CNTNAP4 CSMD3 CYP46A1 DCLK2 DNER DPP6 DRP2 ELAVL3 FMN2 GPR17 GPR37L1 GPR75 IL17D JPH4 KCNJ10 KCNJ9 KIF5A KLHL32 LHFPL4 LRRTM3 NALCN NAP1L3 P2RY12 PAQR6 PCDH15 PSD2 PURG RFTN2 RFX4 SLC7A14 SLC8A3 STX1B TMEM151B TNR TTBK1 ZDHHC22

Column: 13073_2021_888_MOESM2_ESM.xlsx-General_tumor_types-Unnamed_16
Genes (38): ANXA2 CLIC1 COL3A1 COL6A2 EHD4 ESYT1 FBLIM1 HEBP2 HEXB IGFBP4 KDELR2 LDHA MAP2K3 MYL12A MYL12B OSTC PDIA5 PDLIM1 POLR1D PPCS PRPS2 RARS1 S100A11 SDC1 SEMA3F SERINC2 SERPINH1 SHC1 TAGLN2 TEAD3 TES TIMP1 TMEM214 TOM1L1 TUBA1C VAMP8 VASP VDAC3

Column: 13073_2021_888_MOESM2_ESM.xlsx-General_tumor_types-Unnamed_17
Genes (40): AFAP1L2 CRYGN DAPK2 DRC11 DUOXA1 ECRG4 FRMD3 GAL3ST3 GRK1 HHEX HIRA INPP5J ITGA9 ITGB3 IYD LCN12 LIPG LPCAT2 LRRC2 MGAT4C MUC15 RSPH6A S100A5 SHE SLC17A5 SLC26A4 SLC26A7 SNX22 SPRING1 SRL SYT14 TCERG1L TG TMEM233 TPO UNC5C VEGFC WDR86 ZBED2 ZCCHC12

Column: 13073_2021_888_MOESM2_ESM.xlsx-General_tumor_types-Unnamed_18
Genes (48): ABCC5 ARL4C CCNF CDCA5 CENPF DHCR24 DNPEP EI24 EIF4EBP1 ENTREP3 ESPL1 FASN FLNB IDH2 IRAK1 KPNA2 LBR MPZL1 MYC NEK2 NHERF1 NHSL1 NKIRAS2 PAICS PLK1 POLD2 PRPF8 PYCR1 RACGAP1 RUSC1 SACK1D SCD SHMT2 SLC16A1 SLC22A23 SLC6A8 SLC9D1 SPC25 TACC3 TMEM132A TMEM97 TPX2 TRIP13 TTLL12 TTLL4 UCHL5 YWHAG ZDHHC9

Column: 13073_2021_888_MOESM2_ESM.xlsx-General_tumor_types-Unnamed_19
Genes (40): ABCA13 ABCC1 ABCC5 ACAP2 ACTL6A ADAM17 ADAM23 ADH7 ARTN B3GNT5 DCUN1D1 DLK2 DMRT2 DSC3 DSG3 EGFL6 FRRS1 GCLC GPR87 KRT74 MARK1 MYNN NPL NTF4 NTS P2RY1 PARL PKP1 PTHLH RASSF9 RSRC1 SCGB3A2 SFTPA1 SFTPB SOST SPAST TBCCD1 TMEM41A TP63 ZNF639

Column: 13073_2021_888_MOESM2_ESM.xlsx-General_tumor_types-Unnamed_20
Genes (49): ABHD14B ADAM15 ALDH7A1 ANO10 BTD CAMK2N1 COBL CRIP2 CST3 CXXC5 DDAH1 DNAJC22 ERGIC1 FGFRL1 H2BC26 HDAC11 IP6K1 ITGA7 ITPK1 JUND KIF13B KIF9 LRSAM1 MAGI1 ME3 MGRN1 NDFIP1 NFIA NOSTRIN NSA2 PCDH1 PEBP1 PLEKHA6 PNPLA2 PRRG1 REEP5 RORC RPS27L RUFY1 SAP30L SERPINB6 SMTNL1 SORBS2 SUCLG2 SUGT1 TMEM229B TPCN1 WDR48 ZFP2

Column: 13073_2021_888_MOESM2_ESM.xlsx-General_tumor_types-Unnamed_21
Genes (37): ACP3 ADRB1 ALDH1A3 ANO7 ARHGAP6 CHRM1 CHRNA2 DNASE2B FOLH1 GATA2 HOXA13 HOXB13 KCNN2 KLK15 KLK4 NAAA NKX3-1 NWD1 OR51E1 OR51E2 PDE9A RDH11 RWDD2A SLC2A12 SLC30A4 SLC45A3 STEAP1 STEAP2 TESK2 TMEFF2 TMPRSS2 TMSB15A TRIM36 TRPM4 TRPV6 TXNDC16 ZNF613

Column: 13073_2021_888_MOESM2_ESM.xlsx-General_tumor_types-Unnamed_22
Genes (45): AGPS AKIRIN2 ANP32E AQR ARHGEF2 ATP1B1 BTBD1 C1GALT1 CAPG CDC25B CIT CTSA CTSC CYRIB ELF4 FSCN1 GSTP1 HNRNPU ILF3 KPNA2 LAPTM4B LASP1 MAPKAPK2 MCM4 MCM6 MFSD2A MREG NAV2 OSBPL3 PTPN12 PTPRE RACGAP1 RAP2B S100A16 SERPINB1 SLC7A5 STMN1 TAGLN2 TFRC THY1 TIPE1 TPM3 TUBA1B TYMS YWHAH

Column: 13073_2021_888_MOESM2_ESM.xlsx-General_tumor_types-Unnamed_23
Genes (37): ALX1 BEST1 C10orf90 CA14 CABLES1 CAPN3 CDK2 DCT ENTHD1 EXTL1 FAM167B FCRLA FMN1 FOXD3 GPR143 HPS5 IGSF11 IRF4 LYST MITF MLANA MMP17 POLR2F PPT2 RAB38 RGS20 ROPN1B SHC4 SLC45A2 SNCA ST3GAL6 TEKTIP1 TRIM63 TRPM1 TRPV2 TSPAN10 TYRP1

Column: 13073_2021_888_MOESM2_ESM.xlsx-General_tumor_types-Unnamed_24
Genes (42): ALDH2 ANXA7 ASS1 BTG2 CCDC6 CLU COX6A1 DDAH1 DENND11 DHRS3 DYNLT1 EGFR FAM107B FGD6 GOT2 KCNK1 KLHL23 LSR MAGI1 MYO6 NET1 NFKBIA OCIAD2 PBX1 PHKB PPP1CB RAB3IP RBM47 RHOU RIN2 SEC62 SERP1 SGMS1 SLC12A8 SLC38A1 SLC40A1 SPINT2 TJP2 TMEM123 TSPAN13 UBXN4 VOPP1

Column: 13073_2021_888_MOESM2_ESM.xlsx-General_tumor_types-Unnamed_25
Genes (39): AIFM3 ANKS4B ASCL2 ATOH1 ATP10B BCL2L14 C5orf52 CCL24 CDH17 CDK8 CDX1 CDX2 CLRN3 CRIPTO DPEP1 EPS8L3 FABP1 GPA33 GPR35 GUCA2A GUCY2C HEPH HNF4A ISX MAB21L2 MEP1A MYO1A NOX1 NR1I2 PHGR1 PPP1R14D PRELID2 PTPRO R3HDML RXFP4 SATB2 SLC26A3 STAMBPL1 TUBAL3

Column: 13073_2021_888_MOESM2_ESM.xlsx-General_tumor_types-Unnamed_26
Genes (42): AGT ATP2B4 ATRN BCAM BCL6 BPGM CADM1 CDK2AP2 CLU CRIP2 CTSF DEMA1 DNAAF9 GAMT GCNT2 HOMER2 KRABD3 LIFR LRRFIP1 MCC NFIC NR3C1 PACS1 PIAS3 PTPRS QKI RAB12 RBMS1 RDX RNF11 RNF144B SMARCA1 SNX18 SP1 STOM STOX2 SUSD4 TCEA2 TTC28 WWTR1 ZNF362 ZNF385A

Column: 13073_2021_888_MOESM2_ESM.xlsx-General_tumor_types-Unnamed_27
Genes (36): BARX1 BNIP5 CCDC68 CDC42EP1 CLDN18 DUSP18 EEF1G FBXL18 FUT2 FUT4 GATA4 GATA6 GKN1 GNL3L GPBAR1 HNF1A HNF4G KLF2 LCOR NCOR1 NFATC2 ONECUT2 ONECUT3 PABPC3 PCSK7 PIAS1 PIP5K1B PLS1 TAF3 TCF7L2 TFF2 TMPPE VSIG1 ZBTB20 ZBTB7A ZFPM1

Column: 13073_2021_888_MOESM2_ESM.xlsx-General_tumor_types-Unnamed_28
Genes (49): AKAP8L APH1A ARF5 B3GAT3 BNIP3 CBY1 CD2BP2 CFDP1 CHCHD6 CIRBP COPG2 COQ5 COX7A2L CTSF CYB5R1 DEXI DNAJB2 EXOSC7 FAH FN3KRP GMPR2 GNL1 HSDL1 KLHDC8B LIN37 MRFAP1 MYL6B NAP1L4 NEU1 PMM1 PRDX5 PRMT2 PTPN13 RNF215 RNLS TMED1 TMEM9 TOMM22 TPD52L1 TRMT112 TSPAN9 TSR2 TUSC3 UBXN6 UROD WDR91 YPEL5 ZMAT2 ZNF212

Column: 13073_2021_888_MOESM2_ESM.xlsx-General_tumor_types-Unnamed_29
Genes (38): ACER2 ACOXL BATF BMP3 BTBD16 CARD11 CLMB CRH EDARADD EVX1 FCRLB GCNT4 GDPD3 GRHL3 HOXA1 IL9R MSX2 NIPAL1 NIPAL4 OR13A1 PAQR7 PLA2G2F PM20D1 PPARG PSCA RHBDL2 SH3TC2 SNCG SNX31 SP6 TH UPK1A UPK2 UPK3A UPK3B VGLL1 VGLL3 VSIG2

Column: 13073_2021_888_MOESM2_ESM.xlsx-General_tumor_types-Unnamed_30
Genes (47): ABCA3 ALDH2 ALDH3A2 ALDH7A1 ANXA5 ATP6V0A1 CCPG1 CDCA7L CELF2 CERK CHST15 COBL COPZ1 ECHDC3 EPHX2 FAM171A1 FAM20C FZD8 HIPK2 HLF IQGAP2 KIAA1671 KLF13 LAMP2 MGLL NEK6 NEO1 NFIA NFIB NFIC NFIX OAT PARD3B PIK3AP1 PRKCI PTPRJ RAPGEF5 RFK SH3BP4 SLC39A14 SLC40A1 SPEF2 ST6GAL1 STXBP1 SYBU UNC119B ZHX2

Column: 13073_2021_888_MOESM2_ESM.xlsx-General_tumor_types-Unnamed_31
Genes (34): AGXT AHSG ALB AMBP ANGPTL3 APOA2 APOA5 APOC2 APOC3 APOH ASGR1 ASGR2 BAAT C8A C8B C8G CPB2 F13B F2 G6PC1 GC HAO1 HPX HRG ITIH2 ITIH3 KLKB1 KNG1 MAT1A PROC SERPINA10 SERPINC1 SLC30A10 VTN

Column: 13073_2021_888_MOESM2_ESM.xlsx-General_tumor_types-Unnamed_32
Genes (41): ABR ALDOA ARF3 ARID1B ATN1 CCNI CD9 CLSTN1 CTBP2 DCTN5 EXOC1 EZR FAR1 GIT1 GNB1 GSTP1 HK1 IFT57 IGF1R IQGAP1 IQSEC2 LDHB MAPRE1 METTL9 MTHFD2 MYO10 NSMAF PLEKHB2 POLR3D PUM1 RIN2 RNF125 SHPK SLC25A12 SLC25A36 SLC9A1 SPINT2 SPTLC2 TMEM87A YWHAQ ZNF827

Column: 13073_2021_888_MOESM2_ESM.xlsx-General_tumor_types-Unnamed_33
Genes (38): ARHGEF33 BRIP1 BRME1 CDC7 CDK2 CDKN2A CENPK CIDEB DMC1 E2F2 EPHX3 GJB3 GPR87 HMSD KCNS1 LIG1 LY6K MCM5 MCM6 MEI1 MYO3A POLE2 PRDM15 PSMC3IP RAD9B RASIP1 RIBC2 RPA2 SERPINB3 SOX30 SYCE2 SYCP2 TAF7L TCF19 TLX2 WDR76 ZFR2 ZNF541

Column: 13073_2021_888_MOESM2_ESM.xlsx-General_tumor_types-Unnamed_34
Genes (46): ABCC9 AP2B1 APBB2 BET1L CADM1 CCND1 CDH5 CHPF CREB3L2 DAB2 DNAJC30 FAM110B FARP1 FERMT2 FHIP2A GAB2 GRINA HIPK2 IGFBP5 INSR ITGA9 KCNJ8 LDOC1 MAPRE2 MGRN1 MOCS1 MPDZ MYEF2 PDK4 PDLIM3 PKIG PTPRG PTPRM SDC2 SMARCD1 SPARC SPRED2 SPRY4 TBC1D16 TMEM150A TNS3 ZBTB10 ZC4H2 ZNF419 ZNF608 ZNF773

Column: 13073_2021_888_MOESM2_ESM.xlsx-General_tumor_types-Unnamed_35
Genes (41): ACAD10 ARHGAP24 BCO2 BICC1 C16orf86 CCDC148 CCR9 COG8 COQ9 CYS1 DYNC2LI1 EMX1 ENAM ENTREP2 FAM131C GALNT11 HSPB2 KCNV1 KCP LRRC19 LRRN4 LYG1 MIOX MYL3 MYOM3 NHERF4 PKHD1 PLEKHH2 PTH1R SCIN SIM1 SLC13A1 SLC22A24 SMTNL2 SPNS3 SULT1C4 SYPL2 TFPI2 TNFSF13 TPK1 TSPAN33

Column: 13073_2021_888_MOESM2_ESM.xlsx-General_tumor_types-Unnamed_36
Genes (42): ADAM19 APCDD1 ARAP3 AZIN1 CDC42SE1 CDH11 COL3A1 COL5A3 DEK DPYSL3 EDNRA EMP2 FUT1 HNRNPA3 LDLR LTBP1 MARCKSL1 METAP2 MFGE8 MMP2 MTUS1 NEURL1B NOTCH3 PAICS PCDH1 PCDH18 PDGFRB PRRX1 SAE1 SERINC5 SERP1 SLC22A23 SQLE SRP72 SYT7 TCF4 TP53I11 TPM4 TSPAN5 UAP1 UNC5B ZDHHC20

Column: 13073_2021_888_MOESM2_ESM.xlsx-General_tumor_types-Unnamed_37
Genes (43): ADAM33 BMPER BNC2 C1QTNF2 CALHM2 CCIN CD209 CD248 CDK15 EBF1 EBF3 FAM180A FBXL22 FBXL7 FGF7 FKBP7 GAS1 HAND2 HLX HSPA12B IHO1 IL17B LGI2 MEX3B MFAP5 MRGPRF OPN1SW PCDH18 PTGFR RAB23 RECK ROR1 RUNX1T1 SHOX2 TBX18 TBXA2R TGFB1I1 TIPE3 TMEM200B TSHZ3 TWIST1 TWIST2 USP43

Column: 13073_2021_888_MOESM2_ESM.xlsx-General_tumor_types-Unnamed_38
Genes (42): ACVR1B CD9 CDH1 CGN DHCR7 DSP EFNA1 ELF3 ERBB3 ERMP1 EZR F11R HIP1R ITGB4 KIF21A LLGL2 LSR MAL2 MARVELD2 MARVELD3 MYH14 MYO6 NHERF1 PERP PIK3CB PKP4 PRKCZ PTPRF RAB11FIP4 RAP1GAP RBM47 RHPN2 RTKN SACK1H SGPL1 SORL1 SPINT2 TAS2R20 TPD52 TRAF4 USP43 WWC1

Column: 13073_2021_888_MOESM2_ESM.xlsx-General_tumor_types-Unnamed_39
Genes (42): ANKRD11 ARL5B ATAD5 ATRX ATXN2L BAZ1A CLSPN DCLRE1C DOT1L EIF3C FBRSL1 FBXL18 GAN GNL3L HCFC1 HR HYCC2 KIF20B KLHL11 LIN7C NBEAL1 NFAT5 NRARP NUP188 OTUD4 PABPC3 POU2F1 PPRC1 PRDM10 PRICKLE3 RBM15 RC3H1 REXO1 RREB1 SMURF1 SP2 SRRM1 TTC22 ZBTB7A ZFPM1 ZNF142 ZNF280C

Column: 13073_2021_888_MOESM2_ESM.xlsx-General_tumor_types-Unnamed_40
Genes (48): ADPRS ANP32A APH1A ARF5 BOLA1 CD2BP2 CD63 CD81 CHMP4B CIRBP COMMD5 COQ5 COX7A2L CRELD1 CUTA DDRGK1 ELOF1 HAGH HTRA2 ING4 LMAN2 MRFAP1 MRPL46 MYL6B NDUFB2 NUDT16L1 PARK7 PDHB PEBP1 PEX11B PFDN5 PPIB PRDX5 RNF215 SAR1A SNRNP25 STK16 TEX264 TMED1 TMEM186 TMEM9 TRMT112 TSR2 TUSC2 TWF2 UBXN1 UFC1 ZMAT2

Column: 13073_2021_888_MOESM2_ESM.xlsx-General_tumor_types-Unnamed_41
Genes (34): ABCC8 ARL14 CASR CHST4 CIROZ CLPS CPA1 CPA2 CRP CRYBA2 CUZD1 FFAR1 FOXL1 G6PC2 GCG GJD2 GLP2R GPBAR1 HAND2 LPCAT4 NEUROD1 NPC1L1 PDX1 PIWIL4 PLA2G1B PNLIPRP1 REG1B SCG5 SCTR SFRP5 SLC30A8 TFF2 TM4SF4 VILL

Column: 13073_2021_888_MOESM2_ESM.xlsx-General_tumor_types-Unnamed_42
Genes (43): ALDH4A1 APOO BLTP3A BTBD6 C1QBP CELSR2 CENPO CEP78 CKAP2 COQ3 CS CSE1L DHFR FECH FIGNL1 FOXRED2 GINS1 GINS3 HAUS6 HSDL2 IDH2 KIAA1958 L2HGDH MCM2 MLF2 MMACHC OSGEPL1 PCCB PCNA PPIL1 PSAT1 RFC5 RPP40 SBK1 SHMT1 SNCA SNX32 SOX12 SUV39H2 TIPIN TMEM201 TMEM69 TRIM24

Column: 13073_2021_888_MOESM2_ESM.xlsx-General_tumor_types-Unnamed_43
Genes (34): AEN ARID3B BEND3 DNMT3B DPPA2 DPPA4 FAM162B FOXH1 FOXI3 HIC2 HYAL4 IGF2BP1 KLRG2 L1TD1 LIN28A MIXL1 NODAL NR6A1 PHC1 POU5F1 SALL4 SLC2A14 SLC7A3 SPSB2 TET1 TRIM71 TRIML2 VENTX WDHD1 WNT3 ZFP42 ZNF99 ZSCAN10 ZYG11A

Column: 13073_2021_888_MOESM2_ESM.xlsx-General_tumor_types-Unnamed_44
Genes (52): AGRN AIG1 ARHGEF12 ATF6B BCL6 CAST CAT CD151 CD59 COMT DAP DAZAP2 EFNA1 ELOVL1 ERGIC1 FAM120A FBXL17 FBXO4 FOSL2 HES1 IRF2BP2 KDSR KLF3 KLHDC10 LRP10 MACROD1 MBNL2 MFSD6 NAA20 NFIC OXR1 PGRMC1 PHC2 PLA2G12A PNPO PPA2 PPP3CA PRRG4 REEP3 REEP5 RELA RHOB RSPH3 SAR1B SPOP SQSTM1 SSH3 TAPBP TMEM59 TSPO ZBTB7B ZMPSTE24

Column: 13073_2021_888_MOESM2_ESM.xlsx-UCEC-Unnamed_1
Genes (30): ABCA8 AOX1 ASPA BCHE BNC2 CAMK2A CBX7 CDC20 CPEB1 DPT FGF7 FLAD1 GATA6 GPRASP1 KCNB1 MAGEH1 MYBL2 MYOCD OGN PLSCR4 PPP1CA PTGIS RCC2 RERG RSPO1 RYR3 SLC22A3 TIPE3 TK1 ZWINT

Column: 13073_2021_888_MOESM2_ESM.xlsx-UCEC-Unnamed_2
Genes (26): ASF1B B4GALNT3 CDC20 CDKN2A DENND4B FAM110A FTSJ1 GMIP IQSEC3 MAGEH1 MKI67 MYBL2 NUP210 NUP43 PAFAH1B3 PIK3R3 RIC3 TACC3 TBC1D7 TK1 TMEM132A TRAF4 TXNDC17 WT1 ZDHHC16 ZWINT

Column: 13073_2021_888_MOESM2_ESM.xlsx-UCEC-Unnamed_3
Genes (25): ARHGAP29 B4GALNT3 BSPRY C9orf152 CEACAM1 CTNNBIP1 ELAPOR1 ENTPD3 FAM110A FOXA2 GALNT10 HES6 INPP5A INTS9 MLPH OSTF1 PIK3R3 PTGIS SPDEF TFF3 TRPM4 TXNDC17 WT1 ZNF334 ZWINT

Column: 13073_2021_888_MOESM2_ESM.xlsx-UCEC-Unnamed_4
Genes (26): ARHGAP29 CHMP7 CPVL DTNA FBXO17 FXYD6 GDPD1 GLIS2 GRB7 HIF3A IGF2BP2 IL20RA INPP5A IQSEC3 L1CAM MAGEH1 MON1B NPR1 PARD6B PRDM11 SLCO3A1 TFF3 WT1 WTIP ZBTB46 ZNF334

Column: 13073_2021_888_MOESM2_ESM.xlsx-UCEC-Unnamed_5
Genes (36): ANKLE1 C9orf152 CDKN2A CEACAM1 CPVL CRELD2 DLGAP3 ELAPOR1 FCHO1 FCHO2 FGR FOXA2 GALNT10 GPRIN2 GRB7 HIC2 HMG20B IGF2BP2 IGF2BP3 INTS9 L1CAM MYO7B NANS OSTF1 PARD6B PIK3R3 RSPO4 SGSM3 SH3BGR SLC6A12 SLCO3A1 SPDEF TFF3 TRPM4 VGLL1 WNT10A

Column: 13073_2021_888_MOESM2_ESM.xlsx-UCEC-Unnamed_6
Genes (27): CDKN1A CDKN2A CHMP7 CLDN19 CLDN6 CTCFL DLGAP3 FCHO1 GRB7 HIF3A IGF2BP2 IL20RA INTS10 L1CAM MON1B PARD6B PNMA3 RPS27L SLC47A1 SLC6A12 SLCO3A1 SORBS2 SPATA18 SYT13 VGLL1 WNT10A ZSWIM7

Column: 13073_2021_888_MOESM2_ESM.xlsx-STAD-Unnamed_1; 13073_2021_888_MOESM2_ESM.xlsx-STAD-Unnamed_3
Genes (27): AURKA BUB1 CDH1 CHRDL1 CMTM8 DHCR7 DSN1 ERBB3 EXO1 FXYD1 HJURP HOOK1 IDH1 INMT KIF4A MARVELD2 NCAPH NEK2 PARD6B PIGU RAE1 SPC25 TIMCC TPX2 TRAF4 UBE2C UBE2T

Column: 13073_2021_888_MOESM2_ESM.xlsx-STAD-Unnamed_2; 13073_2021_888_MOESM2_ESM.xlsx-STAD-Unnamed_4
Genes (21): ABCA8 ABI3BP AOC3 BOC CHRDL1 CNRIP1 COL14A1 FAM107A GYPC JAM2 MEOX2 NGFR NRL OGN RBMS3 SCN4B SELP SLC25A16 SRPX TNIK TNXB

Column: 13073_2021_888_MOESM2_ESM.xlsx-PAAD-Unnamed_1
Genes (30): ADPRH AOAH B3GNT3 BCL2 CD8A CELF2 CXCL12 CYYR1 ELMO3 ERG FBLN5 GAB3 GIMAP4 GIMAP6 GIMAP8 JAM2 KRTCAP3 MANBAL MPP1 MST1R PCDH1 PRCP PREX1 RASSF2 RHOJ RYK SAMHD1 SSH3 ST8SIA4 TRAF4

Column: 13073_2021_888_MOESM2_ESM.xlsx-PAAD-Unnamed_2
Genes (28): ADAMTSL5 ADAP1 B3GNT3 CNN3 DENND5A DSE DSN1 EFNA4 ELMO3 EVL EXOSC9 ICA1 IGSF9 KRTCAP3 MANBAL MRPL43 MST1R OCIAD2 PHLDB2 PITX1 PORCN PTK6 SAMD10 SLAIN2 SLC25A40 SPIRE2 SSH3 TMT1A

Column: 13073_2021_888_MOESM2_ESM.xlsx-PAAD-Unnamed_3
Genes (29): ABCD3 ADAMTSL5 ALDH2 BCAR3 BMAL2 CD8A COX6B2 CYYR1 FBLN5 FBXL2 FRZB GIMAP6 GPR87 MET MPP1 NT5E PLXNA1 PORCN PPP1R13L PTK6 RAI2 RYK SIX4 SNCG TEK TMT1A TNNT1 VSTM2L ZDHHC15

Column: 13073_2021_888_MOESM2_ESM.xlsx-PAAD-Unnamed_4
Genes (32): ARHGAP24 ARL15 ASRGL1 ATP2A2 ATP2A3 BLNK BMAL2 BTG2 C1orf115 CDK14 CHN2 CLMB CTSS DSN1 ELL2 EPS8L3 EXOC6 FAM120A FMO5 FRZB GSDMC IQGAP2 KALRN LDLRAD3 MAPRE2 NOSTRIN PDX1 RAI2 SLC37A2 TMEM98 TMT1A VSTM2L

Column: 13073_2021_888_MOESM2_ESM.xlsx-PAAD-Unnamed_5
Genes (31): ADAP1 AGR3 ANKS4B APOBEC1 ARHGEF6 BCL2 BDH1 C9orf152 CELF2 CRB3 FMO5 FOXA3 GIMAP4 ICA1 IHH JAM2 KALRN LRRC66 MPP1 NPAS1 PLXNA1 PRCP RASSF2 SNCG SPIRE2 ST8SIA4 TM4SF5 TPD52L2 TRIM15 USH1C ZFPM1

Column: 13073_2021_888_MOESM2_ESM.xlsx-PAAD-Unnamed_6
Genes (31): ADAP1 AGR3 ANKS4B BLNK CAMK1D CHST11 CHST3 CITED2 CNN3 DSE DYSF EFEMP1 ELL2 ETS1 EVL FMNL1 FMO5 IHH LDLRAD3 LRRC66 MYO5A NDST1 NIN P2RY6 PHLDB2 PLA2G10 PTPRS RDX TJP3 TM4SF5 TTC7B

Column: 13073_2021_888_MOESM2_ESM.xlsx-LUSC-Unnamed_1
Genes (26): CD109 CDC25C CSTF1 ELL2 FAM184A FBXO5 HES6 HSF2 KCNJ11 KRT16 MEX3A MKS1 PDPN PHLDA3 PRNP RAC2 RNFT2 S100A9 SBK1 SIRPA TOX3 TUBB2B TUBB6 VIL1 ZBTB12 ZCCHC12

Column: 13073_2021_888_MOESM2_ESM.xlsx-LUSC-Unnamed_2
Genes (33): CA12 CBX1 CCNF CD109 CDC16 CIITA CNTROB CSF1R DHX40 FNBP1L GJB2 GJB3 GYPC IL1RN LRRC14 MAFB MRPL47 MYEF2 N4BP2 PDPN PHLDA3 PRMT6 RAB27B RAC2 RIN2 S100A8 SERPINB1 SERPINB3 SIRPA TBC1D10C TMEM116 TNFRSF1B UBE2M

Column: 13073_2021_888_MOESM2_ESM.xlsx-LUSC-Unnamed_3
Genes (25): ABI3BP ANXA6 BIRC3 C1orf162 CD4 CIITA CSF1R CSTF1 ETS1 FLI1 FMNL1 GYPC LTB NFAM1 PIR PODXL RFTN1 SELPLG SLC7A7 SLCO2A1 SPOCK2 TGM2 TNFRSF1B TRPV2 TSPAN4
